Paper: PMC5111055
Source: Rummagene, which extracts columns of genes from supplementary tables. Genes are given as human symbols even where the study used another organism, and not in the table's order.

Column: srep37055.nxml--Criteria
Caption: expert is equally relevant across the whole decision process through arithmetic averaging was completed. **Table 2**  Criteria weights to assess hazardous NEOs through an experts’ homogeneous aggregation via arithmetic averageC1C2C3C4C5C6C7
Genes (6): C2, C3, C4A, C5, C6, C7
